Paper: PMC10990493
Gene lists read by software from the paper's tables and supplementary files (Rummagene). Names were converted to human gene symbols, whatever the organism studied; row order is not kept.

Column: elife-89270-fig4-data4.xlsx-Tabelle1-End
Genes (6): IKZF1 SMAD5 STAT3 STAT5A STAT5B STAT6

Column: elife-89270-fig4-data5.xlsx-Tabelle1-Receptor_Gene_name
Genes (10): CD28 IL2RA IL2RB TNFAIP3 TNFAIP8 TNFRSF18 TNFRSF4 TNFRSF8 TNFRSF9 TNFSF8

Column: elife-89270-fig4-data5.xlsx-Tabelle1-Transcription_Factor_Gene_name
Genes (10): FOSL2 JUN JUND NFATC1 NFKB1 NFKB2 NFKBIZ STAT3 STAT5A STAT5B
